Paper: PMC10198139
Gene lists read by software from the paper's tables and supplementary files (Rummagene). Names were converted to human gene symbols, whatever the organism studied; row order is not kept.

Column: ijmsv20p0754s3.xlsx-LRGs-gene_name; ijmsv20p0754s3.xlsx-LRGs-gene_id_ensembl
Caption: Supplementary table s2  Click here for additional data file
Genes (178): LGALS8, IRS1, ADAMTS2, CXCL12, NFKB1, CTNNB1, ELAVL1, TYMP, PAPSS1, SMARCA4, CD9, BDNF, ITGA2, AKT1, VASH1, APLN, CXCR4, SHC1, TBL1XR1, IL6, ADAMTS1, TBK1, TNFSF15, RPS6KA1, ERBB2, LCN2, HOXD10, PDGFB, JUN, GH1, LAMC2, ADM, CDKN2A, IGF1, JPT1, HMGB1, LTBR, SIRT2, RSPO2, MTOR, TIE1, TIAM1, IL24, LEP, NOX4, SEMA7A, ITGA9, EGR1, MAPK14, CCL5, TGFB1, NTRK2, PGF, ARF6, SMAD4, LOXL2, SERPINE2, S1PR1, IL4, HIF1A, TNF, NFATC1, NRP1, LPAR1, SERPINA4, FOXC2, SYCP3, PLA2G2A, PDPN, GRB2, CCN2, ADAMTS3, NOTCH1, MAPK1, MTA1, ACVRL1, GHR, ITGA1, ITGA4, MAPK11, TGFBR1, FOXP3, NOS2, CLEC14A, MET, MAP2K4, PLA2G10, CEBPD, VEGFC, NGF, TWIST1, MCAM, KDR, FN1, NR2F2, COL1A2, EIF4E, FGFR3, FLT4, IGFBP1, MAFB, CCL21, SEMA4D, NES, FGF2, CXCL5, F2RL1, CCL19, MMP2, HGF, LMO2, FOXK1, CCR7, CD24, LYVE1, IL1B, FLT1, SERPINE1, PIK3CA, SCARA5, MMP9, BMPR2, SPARC, ZIC2, PTGS2, CCBE1, TNFRSF1A, HPSE, PTGER1, PPP3CB, EMILIN1, POSTN, SIX1, MACC1, SOX18, SULF2, CREB1, NRP2, BCL2, VEGFB, PIK3R1, COL1A1, ITGB1, TNFRSF6B, CSF2, BACH1, VEGFA, MAPK3, CYP26B1, VEGFD, ITGA5, GSK3B, LPAR3, CEACAM1, ACVR2B, ITGA6, RIOX2, PTPN14, CRK, CDH1, IL1A, FOXC1, PFKFB3, GATA2, ID2, AREG, TEK, EPHA2, RETN, EPAS1, PROX1, NKX3-1, CPT1A, SOS1, STAT3, NKX2-1, CD44, AKIP1
